Source: Rummagene, which extracts columns of genes from supplementary tables. Genes are given as human symbols even where the study used another organism, and not in the table's order.

Genes (104): ABCC2, ADAM11, AGBL1, ALDH1A3, ANKFN1, ANKRD55, ARGFX, ARK2C, B4GALNT2, BANF2, BHLHE22, BRINP1, BTLA, CACNG4, CCDC149, CCDC170, CCT8L2, CIMAP3, CLEC3B, COL11A2, CYGB, DACH2, DYRK4, EFCAB12, ENPP3, ERP27, EVC, FAM107A, FREM2, GABRR1, GALNT9, GLRB, GPR75, HEBP2, HS3ST2, KLHL29, LCP2, LDLRAP1, LGI1, LONRF2, LTF, MGAT4C, MVP, NIM1K, NPY1R, NTM, NTS, OPRD1, ORAI2, OSBPL3, OTOA, PADI3, PARD6G, PAX5, PDCD1, PDE11A, PDILT, PKP2, PROZ, RASA3, RASSF2, RETREG2, RGR, RIMS3, RNF148, RPS28, RSPO2, S100A2, SCP2D1, SERPINA12, SERPINB7, SLC16A4, SLC28A1, SLC38A4, SLC5A5, SMPD3, SNTA1, SOD3, SPATA25, SPATA31F3, SPTB, STAB2, STAMBPL1, STOM, SULT2B1, SULT4A1, SUN3, SV2C, SYCP2L, TBXAS1, TEKT5, TLL1, TM7SF2, TMEM114, TMEM200A, TMOD1, TSPAN8, TTC39B, UMODL1, VSTM5, VWA2, WEE2, WFS1, YAP1
Column: Table_1.XLSX-Sheet1-Unnamed_1
Caption: |log2(fold change)| ≥ 1; Figure 3A). The details of the mRNA are presented in **Supplementary Table S1**  Click here for additional data file

Paper: PMC10637432
